Paper: PMC12318838
Source: Rummagene, which extracts columns of genes from supplementary tables. Genes are given as human symbols even where the study used another organism, and not in the table's order.

Column: jir-18-10129.nxml-Table_2-Gene
Genes (43): CD4, CXCL8, CXCR1, CXCR2, IL10, IL10RA, IL10RB, IL12RB1, IL12RB2, IL13, IL13RA1, IL13RA2, IL16, IL17A, IL17F, IL17RA, IL17RC, IL18, IL18R1, IL18RAP, IL19, IL1A, IL1B, IL1R1, IL1R2, IL1RN, IL2, IL20RA, IL20RB, IL21, IL21R, IL23A, IL23R, IL26, IL27, IL27RA, IL2RA, IL38, IL4, IL4R, IL6, IL6R, IL6ST
